Paper: PMC3562659
Gene lists read by software from the paper's tables and supplementary files (Rummagene). Names were converted to human gene symbols, whatever the organism studied; row order is not kept.

Column: IJMI2013-426961.pdf-2-Unnamed_0
Genes (6): POU5F1, MCM5, SOX2, SMN1, NANOG, ARSA
